Paper: PMC10576343
Source: Rummagene, which extracts columns of genes from supplementary tables. Genes are given as human symbols even where the study used another organism, and not in the table's order.

Column: 40246_2023_539_MOESM1_ESM.docx-0-Gene
Caption: After performing WES analysis on the members of family **1**  Additional file 1. Table S1. The top five candidate variants identified in family 1. Figure S1. Gene expression studies of FGFR1. Figure S2. Flow cytometric identification of hDPSCs surface markers shows stem cell characteristics
Genes (5): FGFR1, GNAS, ITPR2, NFATC1, WNT11
